Paper: PMC12033162
Source: Rummagene, which extracts columns of genes from supplementary tables. Genes are given as human symbols even where the study used another organism, and not in the table's order.

Column: 18_2025_5702_MOESM1_ESM.docx-0-Gene
Genes (6): ALPL BMP2 ICAM1 MGP RUNX2 SELE

Column: 18_2025_5702_MOESM1_ESM.docx-1-Gene_Name
Genes (10): ACE CX3CL1 IL33 LRP4 MAPK11 ME1 PCSK9 PTGS2 SCD VEGFB

Column: 18_2025_5702_MOESM2_ESM.xlsx-Exclusive_in_CPP25-Unnamed_1
Genes (126): ABCC1 ABCF1 ACAN ADD1 ADH5 ALDOC ANXA7 APMAP APOA1 APOE ATP6V1A BCL2L1 BGN BID BTF3L4 CD44 CD9 CDH11 CDK5RAP3 CLEC3B CLN5 CNDP2 COL1A1 COMP COMT COPS2 CPPED1 CPQ CTSB CTSZ DDRGK1 DPP3 DSP EIF3L EIF4G2 ENDOD1 ENPP2 EPDR1 EPHX1 ERAP1 ERP44 FAHD1 FTH1 GCLC GLG1 GNPDA2 GOLM1 HEBP2 HSPA13 ISYNA1 ITGA5 ITGAV ITGB5 KCTD12 KRT10 KRT14 KRT16 KRT5 KRT6B KRT6C LAMA4 LMAN2 LRRC75A LSS LXN MAN2B2 MAP1A MCAM MEST MGST3 MICOS10 MMP1 MOGS NAPA NNMT NPTN NRCAM NRP1 NUMB OSMR P4HA2 PARP4 PBXIP1 PDGFRB PFDN2 PFN2 PGM2 PGM3 PPP3R1 PSMC1 PSMD6 PTK7 PTPRG PYGB PYGL QARS1 RAB18 RAB21 RAB32 RAB6A RAD23A RALA RAP1B RPIA SARS1 SCRN1 SEC23A SH3BGRL3 SRGN STK26 STXBP3 TM9SF1 TMEM126A TNC TOX4 TPP1 TSG101 TUBB2A TUBB4A TXN2 UBA6 UQCRC1 VASP VBP1 VTN ZC3H15

Column: 18_2025_5702_MOESM2_ESM.xlsx-Exclusive_in_CPP25-Unnamed_2
Genes (74): ABCF1 ADD1 ADH5 ALDOC ANXA7 APMAP APOA1 APOE BID CD44 CD46 CD9 CDH11 CENPU CLN5 CNDP2 COMP COMT CSN2 DPP3 EIF3L ENPP2 EPDR1 ERAP1 ERP44 FAHD1 GOLM1 GSX1 HEBP2 ISYNA1 LAMA4 LMAN2 LSS LXN MAP1A MCAM MEST MGST3 MMP1 MOGS NNMT NPTN NRCAM NRP1 NUMB OSMR P4HA2 PARP4 PFDN2 PGM2 PGM3 PGS1 PSMD6 PTK7 PTPRG PYGB PYGL RAB18 RAB21 RAB32 RAB6A RALA RAP1B RPIA SCRN1 SRGN STK26 TOX4 TPP1 TYRP1 UBA6 UQCRC1 VASP VBP1

Column: 18_2025_5702_MOESM3_ESM.xlsx-Exclusive_in_Control-Unnamed_1
Genes (54): AIMP1 AKAP1 ARHGAP1 ATAD3C BLVRA CAPG CCT6A COL1A2 CPNE3 CPT1A CYB5R3 DDX1 DDX17 DNM2 EHD1 EHD2 EIF3E ERLIN1 ERLIN2 ERO1A FLG2 GLUD1 GNAS GNPNAT1 HSPA4L HSPH1 MME NAXE NDUFB10 NOMO3 NPEPL1 PAFAH1B2 PDHA1 PICALM PPP1CA PRKACB PSMD14 PSME3 RPS27 RPS6KA3 RRAGA SEC22B SQOR TGM2 TMED5 TMEM33 TMX1 TWF1 TXNL1 USO1 VKORC1L1 VNN1 VPS26A ZNF207

Column: 18_2025_5702_MOESM5_ESM.xlsx-RawData_Secretome-name
Genes (675): A2M AARS1 ACADVL ACAN ACAT1 ACLY ACOT7 ACP1 ACTA2 ACTB ACTN1 ACTN4 ACTR1A ACTR3 ADA AHCY AHNAK AHSA1 AK1 AK2 AKAP12 AKR1A1 AKR1B1 ALB ALCAM ALDH9A1 ALDOA ANP32A ANP32B ANP32E ANPEP ANXA1 ANXA2 ANXA3 ANXA4 ANXA5 ANXA6 AP1B1 APEX1 APLP2 APOB APOE ARF1 ARF4 ARF6 ARG1 ARHGAP35 ARHGDIA ARPC2 ARPC3 ASS1 ATIC ATP1A1 ATP1B3 ATP2A2 ATP2B4 ATP5F1A ATP5F1B ATP5F1D ATP5PB ATP5PD ATP5PO ATP6V0D1 ATP6V1B2 ATP6V1C1 ATP6V1E1 AXL BANF1 BASP1 BAX BGN BLVRB BPNT1 BSG C1QBP C3 CACNA2D1 CADM1 CALM1 CALR CALU CAND1 CANX CAP1 CAPG CAPN1 CAPN2 CAPNS1 CAPRIN1 CAPZA1 CAPZB CBR1 CCT2 CCT4 CCT5 CCT6A CCT7 CCT8 CD44 CDC42 CDH11 CDH13 CFL1 CKAP4 CKB CLEC3B CLIC1 CLIC4 CLTC CMBL CMPK1 CNN2 CNPY2 COL10A1 COL12A1 COL1A2 COL3A1 COL6A1 COL6A2 COMP COPA COPB1 COPB2 COPG1 CORO1C COTL1 COX5A COX7A2 CP CPQ CS CSE1L CSTB CTH CTHRC1 CTPS1 CTSD CTSZ CUL4B CUTA CYB5A CYB5B DARS1 DBI DBN1 DCD DDAH1 DDAH2 DDB1 DDOST DDX17 DDX39B DDX3X DDX5 DHX9 DKK3 DLD DNASE2 DPM1 DPP7 DPY30 DPYSL2 DSTN DYNC1H1 DYNC1LI2 ECH1 ECI1 EEF1A1 EEF1D EEF1G EEF2 EIF3A EIF4A1 EIF4G1 EIF5A EIF6 ELAVL1 EMC1 ENO1 ENO2 EPRS1 ERP29 EZR FAH FASN FAU FBL FBLN1 FDPS FH FKBP10 FKBP14 FKBP4 FKBP7 FKBP9 FLNA FLNB FLNC FN1 FSCN1 FSTL1 FUBP1 FUS G6PD GALNT2 GANAB GAPDH GART GBA1 GDI1 GDI2 GFPT1 GGH GLO1 GLOD4 GLUL GNA12 GNAI2 GNB1 GNPDA2 GNS GOLM1 GOT1 GOT2 GPI GSN GSPT1 GSS GSTM1 GSTM2 GSTM3 GSTO1 GSTP1 H1-10 H1-2 H1-5 H2AC1 H2AC11 H2AZ1 H2BC11 H2BC12 H3-7 H4C1 HADHA HADHB HARS1 HBA1 HBB HDGF HEXB HLA-A HMGB3 HMGCL HNRNPA1 HNRNPA2B1 HNRNPA3 HNRNPAB HNRNPC HNRNPD HNRNPDL HNRNPF HNRNPH1 HNRNPH3 HNRNPK HNRNPM HNRNPR HNRNPU HPRT1 HSD17B10 HSD17B4 HSP90AA1 HSP90AB1 HSP90B1 HSPA1A HSPA4 HSPA5 HSPA8 HSPA9 HSPB1 HSPD1 HSPE1 HSPG2 HYOU1 IARS1 IDH1 IGF2R ILF3 IMPA1 IMPDH2 IPO5 IPO7 IQGAP1 ITGA2 ITGA5 ITGB1 ITIH2 ITIH3 KARS1 KHSRP KIF20B KIF3A KPNB1 KRT1 KRT10 KRT14 KRT18 KRT19 KRT2 KRT5 KRT7 KRT8 KRT85 KRT9 LAMB1 LAMP1 LAMP2 LANCL1 LAP3 LASP1 LDHA LDHAL6B LDHB LGALS1 LMAN2 LMNA LMNB1 LRP1 LRPPRC LRRC75A LSM8 LTA4H LTF LUC7L2 LUM MACROH2A1 MAP1A MAP1B MAP4 MAPRE1 MARCKS MAT2A MATR3 MDH1 MDH2 MMUT MSN MT-CO2 MTHFD1 MYDGF MYH9 MYL12A MYL6 MYOD1 MYOF NACA NAGA NANS NAP1L1 NAP1L4 NCAM2 NDUFB10 NDUFS1 NDUFS3 NEDD8 NENF NIBAN1 NIBAN2 NIT2 NME1 NME2 NONO NPEPPS NPM1 NRCAM NUCB1 NUCLEOLIN NUDT5 NUMB NUP62 OLA1 OTUB1 P4HB PA2G4 PABPC1 PAICS PARK7 PCBD1 PCBP1 PCBP2 PDGFRB PDHB PDIA3 PDIA4 PDIA6 PDXP PEA15 PEBP1 PEPD PFDN4 PFKL PFN1 PFN2 PGAM1 PGD PGK1 PGLS PGM1 PGM2 PHB1 PHB2 PHGDH PKM PLEC PLOD3 PLS3 PNP PODXL POSTN PPA1 PPIA PPIB PPP1CC PPP1R14B PPP2R1A PPP3CA PPP3R1 PRDX1 PRDX2 PRDX3 PRDX4 PRDX5 PRDX6 PRKAR1A PRKCSH PRKDC PRMT1 PROCR PRPF19 PRPS1 PRSS3 PSAP PSAT1 PSMA2 PSMA3 PSMA4 PSMA5 PSMA6 PSMA7 PSMB1 PSMB2 PSMB3 PSMB5 PSMB6 PSMB7 PSMC2 PSMC3 PSMC4 PSMC5 PSMD1 PSMD12 PSMD13 PSMD2 PSMD7 PSMD8 PSME1 PSME2 PTBP1 PTGES3 PTGFRN PTK7 PTMS PTPRG PTX3 PVR PYGB RAB10 RAB11A RAB14 RAB15 RAB1B RAB5A RAB5C RAB7A RAC1 RACK1 RALA RAN RAP1A RARS1 RBBP4 RBMX RCN1 RCN3 RDX REXO2 RNPEP RPL10A RPL11 RPL12 RPL13 RPL13A RPL14 RPL15 RPL17 RPL18 RPL22 RPL23A RPL24 RPL26 RPL27 RPL27A RPL29 RPL3 RPL30 RPL31 RPL34 RPL35 RPL35A RPL36 RPL37A RPL38 RPL4 RPL6 RPL7 RPL7A RPL9 RPLP0 RPLP1 RPLP2 RPN1 RPN2 RPS10 RPS11 RPS13 RPS14 RPS15 RPS16 RPS18 RPS19 RPS2 RPS24 RPS25 RPS26 RPS27A RPS28 RPS3 RPS3A RPS4X RPS6 RPS7 RPS8 RPS9 RPSA RRAS2 RSL1D1 RTN4 RTRAF RUVBL2 S100A10 S100A11 S100A13 S100A16 S100A4 SDHA SEPTIN2 SERBP1 SERPINB1 SERPINB6 SERPINC1 SERPINF1 SERPINH1 SET SFPQ SHMT2 SKP1 SLC1A5 SLC25A24 SLC25A3 SLC25A4 SLC25A5 SLC25A6 SLC3A2 SNRPA SNRPD2 SNRPD3 SNRPG SOD1 SOD2 SPARC SPTAN1 SPTBN1 SRGN SRM SRSF1 SRSF3 SRSF4 SRSF7 SSB SSBP1 SSR1 SSR4 STIP1 STMN1 STOML2 SUB1 SUMO2 SYNCRIP TAGLN TAGLN2 TALDO1 TARDBP TARS1 TBCA TCP1 TF TFRC TGFBI THBS1 TJP1 TKT TLN1 TMED2 TMSB4X TNPO1 TOMM40 TPD52L2 TPI1 TPM1 TPM3 TPM4 TRAP1 TSN TUBA1A TUBA4A TUBB TUBB3 TUBB4A TUBB4B TUBB6 TUFM TXN TXNDC17 TXNDC5 TXNRD1 U2AF2 UAP1 UBA1 UBE2M UBE2N UBE2V1 UCHL1 UGP2 UQCRFS1 USP14 VAT1 VCAN VCL VCP VDAC1 VDAC2 VDAC3 VIM VPS35 WDR1 XPO1 XRCC5 XRCC6 YARS1 YWHAB YWHAE YWHAG YWHAH YWHAQ YWHAZ ZNF839

Column: 18_2025_5702_MOESM5_ESM.xlsx-RawData_Secretome-T_Genes
Genes (639): A2M AARS1 ACADVL ACAN ACAT1 ACLY ACOT7 ACP1 ACTN1 ACTN4 ACTR1A ACTR3 ADA AHCY AHNAK AHSA1 AK1 AK2 AKAP12 AKR1A1 AKR1B1 ALB ALCAM ALDH9A1 ALDOA ANP32A ANP32B ANP32E ANPEP ANXA1 ANXA2 ANXA3 ANXA4 ANXA5 ANXA6 AP1B1 APEX1 APLP2 APOB APOE ARF4 ARF6 ARG1 ARHGAP35 ARHGDIA ARPC2 ARPC3 ASS1 ATIC ATP1A1 ATP1B3 ATP2A2 ATP2B4 ATP5F1A ATP5F1B ATP5F1D ATP5PB ATP5PD ATP5PO ATP6V0D1 ATP6V1B2 ATP6V1C1 ATP6V1E1 AXL BANF1 BASP1 BAX BGN BLVRB BPNT1 BSG C1QBP C3 CACNA2D1 CADM1 CALR CALU CAND1 CANX CAP1 CAPG CAPN1 CAPN2 CAPNS1 CAPRIN1 CAPZA1 CAPZB CBR1 CCT2 CCT4 CCT5 CCT6A CCT7 CCT8 CD44 CDC42 CDH11 CDH13 CFL1 CKAP4 CKB CLEC3B CLIC1 CLIC4 CLTC CMBL CMPK1 CNN2 CNPY2 COL10A1 COL12A1 COL1A2 COL3A1 COL6A1 COL6A2 COMP COPA COPB1 COPB2 COPG1 CORO1C COTL1 COX5A COX7A2 CP CPQ CS CSE1L CSTB CTH CTHRC1 CTPS1 CTSD CTSZ CUL4B CUTA CYB5A CYB5B DARS1 DBI DBN1 DCD DDAH1 DDAH2 DDB1 DDOST DDX39B DDX3X DDX5 DHX9 DKK3 DLD DNASE2 DPM1 DPP7 DPY30 DPYSL2 DSTN DYNC1H1 DYNC1LI2 ECH1 ECI1 EEF1D EEF1G EEF2 EIF3A EIF4A1 EIF4G1 EIF5A EIF6 ELAVL1 EMC1 ENO1 ENO2 EPRS1 ERP29 EZR FAH FASN FAU FBL FBLN1 FDPS FH FKBP10 FKBP14 FKBP4 FKBP7 FKBP9 FLNA FLNB FLNC FN1 FSCN1 FSTL1 FUBP1 FUS G6PD GALNT2 GANAB GAPDH GART GBA1 GDI1 GDI2 GFPT1 GGH GLO1 GLOD4 GLUL GNPDA2 GNS GOLM1 GOT1 GOT2 GPI GSN GSS GSTM1 GSTM2 GSTM3 GSTO1 GSTP1 H1-10 H1-5 H4C1 HADHA HADHB HARS1 HBA1 HDGF HEXB HLA-A HMGB3 HMGCL HNRNPA1 HNRNPA2B1 HNRNPA3 HNRNPAB HNRNPC HNRNPD HNRNPDL HNRNPF HNRNPH1 HNRNPH3 HNRNPK HNRNPM HNRNPR HNRNPU HPRT1 HSD17B10 HSD17B4 HSP90AA1 HSP90AB1 HSP90B1 HSPA4 HSPA5 HSPA8 HSPA9 HSPB1 HSPD1 HSPE1 HSPG2 HYOU1 IARS1 IDH1 IGF2R ILF3 IMPA1 IMPDH2 IPO5 IPO7 IQGAP1 ITGA2 ITGA5 ITGB1 ITIH2 ITIH3 KARS1 KHSRP KIF20B KIF3A KPNB1 KRT1 KRT10 KRT14 KRT18 KRT19 KRT2 KRT5 KRT7 KRT8 KRT85 KRT9 LAMB1 LAMP1 LAMP2 LANCL1 LAP3 LASP1 LDHA LDHAL6B LDHB LGALS1 LMAN2 LMNA LMNB1 LRP1 LRPPRC LRRC75A LSM8 LTA4H LTF LUC7L2 LUM MACROH2A1 MAP1A MAP1B MAP4 MAPRE1 MARCKS MAT2A MATR3 MDH1 MDH2 MMUT MSN MT-CO2 MTHFD1 MYDGF MYH9 MYL6 MYOD1 MYOF NACA NAGA NANS NAP1L1 NAP1L4 NCAM2 NDUFB10 NDUFS1 NDUFS3 NEDD8 NENF NIBAN1 NIBAN2 NIT2 NME1 NME2 NONO NPEPPS NPM1 NRCAM NUCB1 NUCLEOLIN NUDT5 NUMB NUP62 OLA1 OTUB1 P4HB PA2G4 PABPC1 PAICS PARK7 PCBD1 PCBP1 PCBP2 PDGFRB PDHB PDIA3 PDIA4 PDIA6 PDXP PEA15 PEBP1 PEPD PFDN4 PFKL PFN1 PFN2 PGAM1 PGD PGK1 PGLS PGM1 PGM2 PHB1 PHB2 PHGDH PKM PLEC PLOD3 PLS3 PNP PODXL POSTN PPA1 PPIA PPIB PPP1CC PPP1R14B PPP2R1A PPP3CA PPP3R1 PRDX1 PRDX2 PRDX3 PRDX4 PRDX5 PRDX6 PRKAR1A PRKCSH PRKDC PRMT1 PROCR PRPF19 PRSS3 PSAP PSAT1 PSMA2 PSMA3 PSMA4 PSMA5 PSMA6 PSMA7 PSMB1 PSMB2 PSMB3 PSMB5 PSMB6 PSMB7 PSMC2 PSMC3 PSMC4 PSMC5 PSMD1 PSMD12 PSMD13 PSMD2 PSMD7 PSMD8 PSME1 PSME2 PTBP1 PTGES3 PTGFRN PTK7 PTMS PTPRG PTX3 PVR RAB10 RAB14 RAB15 RAB5C RAB7A RAC1 RACK1 RALA RAN RARS1 RBBP4 RCN1 RCN3 RDX REXO2 RNPEP RPL10A RPL11 RPL12 RPL13 RPL13A RPL14 RPL15 RPL17 RPL18 RPL22 RPL23A RPL24 RPL27 RPL27A RPL29 RPL3 RPL30 RPL31 RPL34 RPL35 RPL35A RPL36 RPL37A RPL38 RPL4 RPL6 RPL7 RPL7A RPL9 RPLP0 RPLP1 RPLP2 RPN1 RPN2 RPS10 RPS11 RPS13 RPS14 RPS15 RPS16 RPS18 RPS19 RPS2 RPS24 RPS25 RPS26 RPS28 RPS3 RPS3A RPS4X RPS6 RPS7 RPS8 RPS9 RPSA RRAS2 RSL1D1 RTN4 RTRAF RUVBL2 S100A10 S100A11 S100A13 S100A16 S100A4 SDHA SEPTIN2 SERBP1 SERPINB1 SERPINB6 SERPINC1 SERPINF1 SERPINH1 SET SFPQ SHMT2 SKP1 SLC1A5 SLC25A24 SLC25A3 SLC25A5 SLC25A6 SLC3A2 SNRPA SNRPD2 SNRPD3 SOD1 SOD2 SPARC SPTAN1 SPTBN1 SRGN SRM SRSF1 SRSF3 SRSF7 SSB SSBP1 SSR1 SSR4 STIP1 STOML2 SUB1 SYNCRIP TAGLN TAGLN2 TALDO1 TARDBP TARS1 TBCA TCP1 TF TFRC TGFBI THBS1 TJP1 TKT TLN1 TMED2 TMSB4X TNPO1 TOMM40 TPD52L2 TPI1 TPM1 TPM3 TPM4 TRAP1 TSN TUBA1A TUBA4A TUBB TUBB4A TUBB4B TUBB6 TUFM TXN TXNDC17 TXNDC5 TXNRD1 U2AF2 UAP1 UBA1 UBE2M UBE2N UCHL1 UGP2 UQCRFS1 USP14 VAT1 VCAN VCL VCP VDAC1 VDAC2 VDAC3 VIM VPS35 WDR1 XPO1 XRCC5 XRCC6 YARS1 YWHAB YWHAE YWHAG YWHAH YWHAQ YWHAZ ZNF839
